Paper: PMC9986496
Gene lists read by software from the paper's tables and supplementary files (Rummagene). Names were converted to human gene symbols, whatever the organism studied; row order is not kept.

Column: fmolb-10-1000248.nxml--Proteins
Caption: observed (Supplementary Figure S2A). The top 11 upregulated and downregulated proteins are shown in **Table 2**  Potential diagnostic and prognostic proteins of TSC-RAMLFCPMELN4BP2PCSK1NAEBP1TGFBR3SDHACEACAM1PIGRCOL15A1PDCD1LG2SFTPDGOT2RPS3ACP1HK1UBA1NAA15CALD1FLOT2RPS9YWHAHACAT1
Genes (22): PMEL, CALD1, RPS3, ACP1, CEACAM1, NAA15, UBA1, GOT2, SFTPD, HK1, TGFBR3, N4BP2, ACAT1, PCSK1N, YWHAH, COL15A1, RPS9, AEBP1, PDCD1LG2, SDHA, PIGR, FLOT2
